Paper: PMC12819207
Gene lists read by software from the paper's tables and supplementary files (Rummagene). Names were converted to human gene symbols, whatever the organism studied; row order is not kept.

Column: fimmu-16-1671844.nxml-Table_1-Action
Genes (13): KIR2DS3 KIR2DS2 KIR3DS1 KLRC3 KIR3DL1 KIR2DS5 KIR2DL2 KLRK1 KIR2DL3 KLRC4 KIR3DL2 KIR2DS4 KIR3DL3
